Paper: PMC3293633
Gene lists read by software from the paper's tables and supplementary files (Rummagene). Names were converted to human gene symbols, whatever the organism studied; row order is not kept.

Column: msb20123-s1.doc-8-Gene_Name
Caption: Supplementary InformationSupplementary Tables S1-10, Supplementary Figures S1-2
Genes (20): GAPDH, WARS1, USP7, TARS1, SAE1, HMGA1, ZNF433, EPRS1, HMGA2, DDX5, GTF2F2, TRA2B, YPEL1, RBBP7, SET, TOP1, ANP32B, H2AZ2, DDX46, LMNA
